Paper: PMC4355952 (part 1 of 2)
Source: Rummagene, which extracts columns of genes from supplementary tables. Genes are given as human symbols even where the study used another organism, and not in the table's order.

Column: ncomms7404-s2.xlsx-hNSC_human_mouse_Chd8_prom-Gene
Caption: Supplementary Data 1Reproducible CHD8 peaks identified in each experimental context and potential target genes. Each sheet contains the coordinates of the CHD8 peak in bed format along with the coordinates of the promoter or regulatory domain for each target gene
Genes (1978): AAMDC, AASDHPPT, ABCA3, ABCE1, ABHD12, ABHD17C, ACADSB, ACBD5, ACBD6, ACO2, ACSL3, ACTG1, ACTR1B, ACTR3, ACVR2A, ACYP2, ADAMTS10, ADAR, ADAT2, ADCY5, ADD1, ADNP, ADO, AEBP2, AFF4, AGFG1, AGK, AGO2, AGPAT3, AHCYL2, AIMP1, AK3, AKAP8, AKIRIN1, AKIRIN2, AKT2, ALG9, ALOXE3, ALS2, AMBRA1, AMD1, AMFR, AMOTL2, ANAPC10, ANAPC13, ANAPC5, ANAPC7, ANGEL2, ANKH, ANKLE2, ANKRD11, ANKRD16, ANKRD40, ANKRD50, ANKRD52, ANO8, ANP32A, ANP32B, ANTKMT, AP1G1, AP2A2, AP4E1, AP4M1, AP4S1, AP5B1, AP5M1, AP5S1, APBA1, API5, APLP1, APOLD1, APP, APPL1, ARF1, ARF6, ARFGAP2, ARFGEF1, ARFRP1, ARHGAP21, ARHGAP33, ARHGDIA, ARHGEF11, ARHGEF12, ARHGEF7, ARID1A, ARID1B, ARID2, ARID3A, ARID4A, ARID4B, ARID5B, ARIH1, ARK2C, ARL2BP, ARL3, ARL5A, ARL5B, ARL8A, ARMC5, ARMC6, ARPC4, ARPC4-TTLL3, ARPC5, ARRDC3, ASAP2, ASB6, ASB7, ASF1A, ASH1L, ASPNAT, ASPSCR1, ATAD2B, ATAD3A, ATAD5, ATE1, ATF1, ATF2, ATF6, ATG3, ATG4B, ATG4C, ATL1, ATL2, ATN1, ATP11B, ATP1A1, ATP1B1, ATP2A2, ATP5MC2, ATP5PF, ATP6V0C, ATP6V1G2, ATP9A, ATR, ATRAID, ATRN, ATRNL1, ATXN10, ATXN2, ATXN2L, ATXN3, ATXN7, ATXN7L2, ATXN7L3B, AUTS2, AVEN, AVL9, AXIN2, B3GLCT, B4GALNT1, B4GALT5, B4GALT6, B4GALT7, BACH1, BAD, BAG5, BAHCC1, BANF1, BANP, BASP1, BAZ1B, BBX, BCAR1, BCAR3, BCL2L1, BCL7A, BCL9, BEND3, BEND5, BICD2, BICRA, BIRC6, BIVM, BLMH, BLOC1S6, BLTP3B, BMI1, BMPR1A, BMPR2, BNIP1, BNIP3L, BOD1, BOLA3, BORCS8, BORCS8-MEF2B, BPTF, BRAF, BRD10, BRD2, BRD9, BRWD1, BSCL2, BTF3, BUD13, BZW1, C11orf58, C11orf68, C12orf60, C17orf75, C1D, C1orf122, C1orf174, C1orf198, C1orf21, C1orf35, C2, C6orf136, C7orf25, C8G, C9orf40, C9orf43, CAB39, CACTIN, CACYBP, CALM1, CALM2, CALM3, CAMK2N1, CAMSAP1, CAND1, CAPRIN1, CAPZA1, CAPZA2, CAPZB, CARM1, CARMIL1, CASC3, CASD1, CASKIN2, CASP3, CBFB, CBLL1, CBX3, CBX4, CBX5, CBX6, CCDC136, CCDC142, CCDC50, CCDC57, CCDC6, CCDC71L, CCDC77, CCDC85C, CCDC88A, CCDC92, CCDC97, CCNE2, CCNG2, CCNL1, CCNT1, CCNT2, CCSAP, CCT2, CCT4, CCT7, CD276, CDC123, CDC27, CDC40, CDC42, CDC42BPB, CDC42EP3, CDC42SE1, CDH2, CDK13, CDK17, CDK19, CDK2AP1, CDK5R1, CDK9, CDKN2AIP, CDS2, CEBPG, CELF2, CELSR3, CENPS-CORT, CEP104, CEP170, CEP350, CEP63, CEP76, CEP95, CEP97, CERS2, CERT1, CFAP20, CFL2, CHAMP1, CHCHD7, CHD1, CHD7, CHD9, CHERP, CHMP1B, CHMP6, CHN1, CHRAC1, CHSY1, CHTOP, CIC, CIPC, CIRBP, CITED2, CIZ1, CKAP5, CKLF, CKLF-CMTM1, CLASP1, CLIP1, CLIP4, CLK1, CLK3, CLK4, CLOCK, CLPTM1, CLPX, CLSTN1, CLTC, CLUH, CMIP, CMPK1, CMTR1, CNBP, CNEP1R1, CNIH1, CNN3, CNOT11, CNOT3, CNOT4, CNOT6, CNOT6L, CNOT7, CNPPD1, COA5, COA8, COIL, COPB1, COPS7B, COPS8, COQ4, COQ8B, CORO2B, COX11, COX15, COX20, COX4I1, COX5A, COX6C, COXFA4L2, CPEB3, CPEB4, CPNE1, CPS1, CPSF2, CPSF6, CRBN, CREBL2, CREBRF, CREBZF, CRELD1, CRKL, CRLS1, CRYZL1, CTBP1, CTBP2, CTCF, CTDSP2, CTDSPL2, CTNNB1, CTTNBP2, CUL1, CUL2, CUL4A, CUL5, CUTC, CUX1, CWC27, CWF19L1, CYB5D1, CYB5D2, CYP51A1, CYSRT1, DACH1, DALRD3, DAPK1, DBF4, DBN1, DBP, DCAF10, DCAF12, DCAF17, DCAF5, DCLK2, DCLRE1A, DCP1A, DCPH1, DCUN1D1, DCUN1D4, DDHD1, DDHD2, DDI2, DDR1, DDX17, DDX28, DDX31, DDX39B, DDX3X, DDX41, DDX5, DDX54, DDX59, DDX6, DEDD, DEK, DENND1B, DENND4C, DENND5B, DENND6B, DFFB, DGAT1, DHX29, DHX30, DHX40, DICER1, DIDO1, DIP2B, DIP2C, DIS3L, DIS3L2, DISP3, DLAT, DLG1, DLG5, DMTF1, DMXL2, DNAAF5, DNAJA2, DNAJB14, DNAJC11, DNAJC27, DNAJC7, DNMT1, DNMT3A, DOCK7, DOT1L, DPAGT1, DPP3, DPY19L3, DPYSL2, DPYSL5, DRAP1, DRAXIN, DRC8, DRC9, DSE, DSTYK, DTD1, DTYMK, DUS2, DUSP4, DUSP7, DVL3, DYNC1H1, DYNC1I2, DYNC1LI2, DYNC2I2, DYNLT2B, DYRK1A, DZIP1, E4F1, EARS2, ECHDC1, ECPAS, EDEM1, EEF1A1, EEF1B2, EEIG1, EFCAB11, EFCAB5, EFCAB7, EFNB2, EFS, EGR3, EHMT2, EIF1, EIF1AD, EIF2B4, EIF2B5, EIF3E, EIF4E, EIF4ENIF1, EIF4G2, EIF4G3, EIF4H, EIF5, ELAVL2, ELAVL3, ELMO2, ELMOD3, ELOB, ELOVL6, ELP2, EMC1, EMC7, EMC8, ENAH, ENOPH1, EP300, EP400, EPB41L5, EPC1, EPC2, EPM2A, ERBIN, ERC1, ERF, ERLIN2, ESF1, ESYT2, ETS2, ETV3, ETV6, EWSR1, EXD2, EXOC5, EXOC6, EXOSC6, FADS2, FAF1, FAM110B, FAM117B, FAM120A, FAM120AOS, FAM133B, FAM13B, FAM171A1, FAM171A2, FAM204A, FAM20B, FAM219B, FAM47E, FAM53B, FAM89B, FAR1, FARP1, FASN, FASTKD5, FAXC, FBH1, FBLN1, FBXL14, FBXL15, FBXL17, FBXL19, FBXL5, FBXO11, FBXO24, FBXO36, FBXO42, FBXO7, FBXO9, FBXW11, FBXW5, FCHSD2, FDFT1, FEM1B, FERMT2, FGD6, FHIP2A, FHIP2B, FHOD3, FIP1L1, FITM2, FIZ1, FJX1, FKBP4, FKBP7, FKRP, FLAD1, FLRT2, FLVCR1, FMC1-LUC7L2, FNBP1L, FNBP4, FNDC3A, FOXJ3, FOXN2, FOXO3, FOXP1, FRA10AC1, FRG1, FSD1L, FUBP1, FUBP3, FUS, FYN, FZD2, GABARAP, GABBR1, GABPA, GABPB1, GALE, GALNT7, GANC, GAPDH, GAR1, GARRE1, GART, GAS1, GATAD2B, GCLM, GDI1, GDI2, GEMIN5, GET4, GFM2, GGNBP2, GGPS1, GID8, GIGYF2, GINS1, GLOD4, GLUL, GMEB1, GMFB, GMPS, GNA13, GNAS, GNB1, GNB1L, GNB2, GNL3, GNL3L, GOLM2, GOLPH3, GORASP2, GPAT4, GPATCH1, GPATCH8, GPBP1, GPBP1L1, GPC1, GPR137, GPR161, GPSM3, GRK4, GSE1, GSK3B, GSR, GSTA4, GTF2A1, GTF2I, GTF2IRD1, GTF3C2, GTF3C4, GTPBP3, GUCD1, H1-10, H2AC20, H2AC21, H2AC6, H2AZ1, H2BC21, H3-3A, H3C6, H4C8, HACD2, HACD3, HAPSTR1, HCFC1, HDAC2, HDAC5, HDAC7, HDGF, HDGFL3, HDIP1, HECTD1, HECTD2, HELZ, HERC3, HERC4, HEXIM1, HEXIM2, HIPK1, HIPK2, HIPK3, HIRA, HIVEP1, HMBOX1, HMG20A, HMGB1, HMGN1, HMGXB4, HNRNPA0, HNRNPA1, HNRNPA2B1, HNRNPA3, HNRNPD, HNRNPDL, HNRNPH1, HNRNPH3, HNRNPK, HNRNPLL, HNRNPM, HNRNPR, HNRNPU, HNRNPUL1, HNRNPUL2, HOMER3, HOMEZ, HP1BP3, HPD, HSP90AA1, HSPA4, HSPA8, HSPBAP1, HUNK, IBA57, IBTK, ICE2, ID4, IER2, IER3IP1, IFFO2, IFT38, IGDCC3, IGF1R, IGF2BP1, IGF2BP3, IKBKB, IKZF5, IMP4, INA, ING1, INO80, INO80D, INSR, INTS14, INTS15, INTS2, INTS6, INTS9, IPO7, IRAK1BP1, IREB2, IRF2, IRF2BP1, IRF2BP2, IRF2BPL, IRGQ, IRS1, IRS2, IST1, ITCH, ITFG2, ITGB1, ITGB3BP, ITPK1, ITPKC, ITSN1, IVNS1ABP, JADE1, JAK2, JMY, JUND, KANSL1, KAT2B, KAT6A, KAT6B, KBTBD2, KBTBD3, KCMF1, KCTD1, KCTD15, KCTD20, KCTD3, KDELR2, KDM1A, KDM2A, KDM3A, KDM3B, KDM5A, KDM5B, KDM5C, KDM6A, KDSR, KIAA0232, KIAA0586, KIAA0753, KIAA1549, KIF13A, KIF1B, KIF3C, KIF5B, KLC1, KLC2, KLF12, KLF13, KLF7, KLHDC2, KLHL23, KLHL24, KLHL35, KLHL42, KLHL9, KLLN, KMT2A, KMT2E, KMT5B, KNTC1, KPNA1, KPNA6, KPNB1, KPTN, KYAT1, LANCL1, LANCL2, LARGE1, LATS1, LCORL, LDB1, LDLRAD4, LEMD2, LENG8, LETM2, LIG3, LIMD2, LIMS1, LINS1, LMNB1, LMO4, LMTK2, LNPEP, LPGAT1, LPIN1, LPIN2, LPXN, LRCH4, LRFN3, LRFN4, LRP12, LRP3, LRP6, LRP8, LRRC27, LRRC41, LRRC47, LRRC4B, LRRC58, LRRC75B, LRRC8A, LRRC8D, LSM14A, LSM14B, LSM4, LSM5, LTAP1, LUC7L, LUC7L2, LUC7L3, LZTR1, MACO1, MACROH2A2, MAD2L2, MAEA, MAF1, MAGI1, MAML1, MAML3, MAN1A2, MAN2C1, MANEA, MANEAL, MAP1B, MAP2, MAP2K4, MAP2K5, MAP3K1, MAP3K12, MAP3K4, MAP4K4, MAP4K5, MAP7D1, MAPK1, MAPK11, MAPK1IP1L, MAPK8IP2, MAPKAPK5, MAPKBP1, MARCKS, MARK2, MARK3, MASTL, MAT2A, MATR3, MAZ, MBD3, MBLAC2, MBOAT2, MBTD1, MCCC1, MCL1, MCM7, MDK, ME2, MEAF6, MED12L, MED13, MED13L, MED15, MED16, MED18, MEF2A, MEF2D, MEIS2, MEIS3, MEMO1, MEPCE, METTL8, METTL9, MEX3B, MEX3C, MEX3D, MFSD11, MGAT1, MGAT4B, MGAT5B, MGME1, MGRN1, MIB1, MIDEAS, MIDN, MIER3, MIS18BP1, MKLN1, MKRN1, MKRN3, MLF2, MLLT10, MLLT11, MMAB, MMP15, MN1, MNAT1, MNT, MOB4, MORC2, MORC3, MORF4L1, MORN1, MPC1, MPLKIP, MPND, MPPE1, MRAS, MRM3, MROH8, MRPL1, MRPL13, MRPL22, MRPL35, MRPL40, MRPL44, MRPL48, MRPL58, MRPS18B, MRPS35, MRTO4, MSANTD3, MSI1, MSI2, MSL1, MSRA, MTBP, MTCH2, MTCL2, MTCL3, MTDH, MTF2, MTFP1, MTHFD2, MTMR10, MTMR9, MTREX, MTX1, MTX2, MVB12B, MVD, MVK, MXI1, MYC, MYCBP2, MYEF2, MYH10, MYL12B, MYO18A, MYO1B, MYO5A, MYO9A, MZT2B, N4BP2, NAA15, NAA25, NAA30, NAA38, NACA, NADK2, NAE1, NALF1, NAMPT, NAPEPLD, NAPG, NBAS, NBN, NBR1, NCAM2, NCK2, NCKAP1, NCOA2, NCOA5, NCOA6, NCOA7, NCOR1, NCOR2, NDFIP1, NDST2, NDUFA9, NDUFAF3, NDUFAF5, NDUFB1, NDUFC1, NDUFS1, NDUFS4, NDUFS7, NECTIN1, NEDD4L, NEGR1, NEK4, NELFA, NELFB, NEMP2, NEO1, NETO2, NEURL4, NFAT5, NFKBIA, NFKBIL1, NFYA, NHEJ1, NHLRC2, NHLRC3, NICOL1, NIPBL, NIPSNAP2, NKIRAS2, NME5, NME6, NOL12, NOL4L, NOP14, NPDC1, NPLOC4, NR1D2, NR2C2, NR2F1, NRBP1, NREP, NRF1, NRIP1, NSA2, NSD2, NSD3, NSL1, NSMAF, NSMCE4A, NSRP1, NT5C2, NT5C3A, NUAK1, NUCKS1, NUCLEOLIN, NUDT3, NUDT5, NUFIP2, NUP153, NUP205, NUP50, OARD1, ODC1, OGA, OGFOD2, OPA1, ORC6, OSBPL5, PAFAH1B1, PAFAH1B3, PAIP1, PALM, PAN3, PANK3, PANX1, PAPOLA, PAQR3, PARD3, PARK7, PATZ1, PAXBP1, PAXIP1, PBLD, PBRM1, PBX1, PCBP1, PCBP2, PCBP4, PCED1A, PCGF2, PCID2, PCIF1, PCM1, PCNA, PCNX1, PDCD4, PDCD7, PDE3B, PDE4DIP, PDE7A, PDIK1L, PDS5A, PDS5B, PDZD8, PEAK1, PEG10, PELI2, PELP1, PET117, PEX13, PEX19, PEX3, PEX5, PFDN4, PFKFB3, PFKM, PFN2, PGBD4, PHACTR4, PHC2, PHC3, PHF12, PHF13, PHF2, PHF20L1, PHF21A, PHF21B, PHF5A, PHF8, PHIP, PHLPP1, PHPT1, PHTF1, PIAS4, PIGL, PIGP, PIK3R3, PIM1, PIM3, PIP4K2B, PIP5K1A, PKD2, PKIG, PKM, PKN2, PLAG1, PLAGL2, PLCG1, PLEKHA3, PLEKHJ1, PLEKHO1, PLPBP, PLXNB1, PNISR, PNN, POFUT1, POFUT4, POGLUT2, POGZ, POLE3, POLK, POLR2A, POLR2L, POLR3G, POU2F1, POU3F3, PPAN, PPAN-P2RY11, PPCS, PPDPF, PPM1A, PPM1B, PPP1CB, PPP1CC, PPP1R10, PPP1R15B, PPP1R21, PPP1R9A, PPP1R9B, PPP2CA, PPP2CB, PPP2R1A, PPP2R3A, PPP2R5C, PPP2R5E, PPP3CB, PPP3R1, PPP4R1, PPP4R3A, PPP4R3B, PPP6R1, PPP6R3, PRADC1, PRCC, PRDM10, PRDM15, PRDM2, PRELID3A, PRIMPOL, PRKAA1, PRKACB, PRKAR1A, PRKAR1B, PRMT2, PRMT7, PROSER1, PRPSAP2, PRR12, PRR19, PRRC2A, PSD, PSD3, PSIP1, PSKH1, PSMA1, PSMA4, PSMA7, PSMB3, PSMC2, PSMC6, PSMD11, PSMD14, PSMD3, PSMD9, PSMG2, PSMG4, PTBP1, PTBP2, PTBP3, PTCH1, PTEN, PTGES2, PTGES3, PTK2, PTMA, PTMS, PTP4A1, PTPN2, PTPN4, PTPN9, PTPRJ, PTPRS, PUM1, PUS10, PWWP2B, PXDN, PXK, PXT1, PXYLP1, PYGO1, PYGO2, QSER1, R3HDM1, RAB14, RAB18, RAB1B, RAB2A, RAB33B, RAB34, RAB5A, RAB5C, RABL6, RAC3, RAD21, RAD52, RAF1, RAI1, RALA, RALBP1, RAN, RANBP1, RANBP9, RAP2B, RAPGEF2, RAPH1, RASA2, RBBP4, RBBP5, RBBP6, RBL1, RBL2, RBM12, RBM15B, RBM17, RBM25, RBM26, RBM33, RBM39, RBM4, RBM5, RBPJ, RC3H2, RCBTB2, RCC1, RCC2, RCN2, RCOR1, RCOR2, RCOR3, RDH14, RDX, REEP3, REPIN1, REPS1, RER1, RESF1, RETREG2, RETSAT, REV3L, REX1BD, REXO1, RFX3, RFX7, RFXANK, RGL1, RGMA, RHBDD3, RHOB, RHOBTB1, RHOT1, RIF1, RIMKLB, RIMS2, RIPOR1, RITA1, RMI1, RMND1, RNF103, RNF11, RNF126, RNF130, RNF138, RNF145, RNF146, RNF19A, RNF208, RNF44, RNF6, RNH1, RO60, RPL13, RPL21, RPL22, RPL23A, RPL24, RPL27A, RPL3, RPL35A, RPL38, RPN2, RPRD1B, RPRD2, RPS12, RPS26, RPTOR, RRAGA, RSBN1, RSF1, RSRC2, RTCA, RTL10, RTN3, RTN4, RTN4R, RUFY2, RUFY3, RWDD1, S100A13, S100PBP, SAAL1, SACM1L, SAFB, SAFB2, SAMD1, SAMD14, SASS6, SATB2, SBF1, SCAF11, SCAF4, SCAF8, SCAMP1, SCAND1, SCARB2, SCCPDH, SCMH1, SCRIB, SCRN1, SDCCAG8, SEC23A, SEC24B, SEC62, SEC63, SECISBP2L, SELENOO, SELENOT, SEMA4C, SENP1, SENP3, SENP6, SENP8, SEPHS1, SERINC2, SET, SETBP1, SETD1A, SETD1B, SETD2, SETD5, SF1, SF3A2, SF3B2, SFPQ, SFR1, SFSWAP, SFT2D3, SFXN2, SFXN5, SGCE, SGMS1, SH3GLB1, SHARPIN, SHF, SHLD1, SIDT2, SIN3A, SIRT5, SKIDA1, SKIL, SKP1, SLAIN1, SLAIN2, SLBP, SLC12A2, SLC16A14, SLC20A2, SLC22A23, SLC23A2, SLC25A4, SLC25A40, SLC25A51, SLC2A1, SLC35A5, SLC35B1, SLC35D1, SLC35F5, SLC38A1, SLC38A6, SLC39A6, SLC43A2, SLC44A1, SLC49A4, SLC5A6, SLC66A2, SLC6A9, SLC71A1, SLC7A6OS, SLTM, SMAD1, SMAD2, SMAD5, SMAD7, SMARCA4, SMARCC2, SMARCD3, SMARCE1, SMCHD1, SMDT1, SMG6, SMG7, SMIM19, SMPD4, SMURF2, SNAP25, SNAPC2, SNRNP70, SNRPC, SNRPD1, SNRPD3, SNX17, SNX18, SNX27, SNX3, SNX5, SOBP, SOCS1, SOCS5, SOCS6, SOCS7, SOD1, SOD2, SON, SOWAHC, SOX12, SP1, SP3, SP4, SPAG7, SPATS2L, SPCS2, SPECC1L, SPEN, SPG7, SPIN1, SPINDOC, SPIRE1, SPNS1, SPOP, SPRED1, SPRY2, SPTAN1, SPTBN1, SQSTM1, SRCAP, SREBF2, SREK1IP1, SRF, SRGAP1, SRPK2, SRR, SRRM1, SRRM2, SRRT, SRSF2, SRSF3, SRSF4, SS18, SS18L1, SSBP3, SSH2, SSU72, ST7L, STAG1, STAG2, STAM2, STAT5B, STK35, STK39, STKLD1, STMN1, STRN3, STRN4, STT3B, STX10, STX16, STX18, STXBP4, SUB1, SUGCT, SUGP2, SUMO2, SURF4, SYNCRIP, SYPL1, SYT14, SZRD1, TAB2, TACC1, TADA3, TAF4, TAOK1, TAPT1, TARBP2, TASOR, TATDN3, TBC1D12, TBC1D5, TBC1D9, TBCC, TBCD, TBCK, TBL1XR1, TBL3, TBXAS1, TCERG1, TCF12, TCF25, TCF4, TCHP, TDP1, TDRD3, TEDC1, TEF, TENT4A, TERF2, TESK1, TET2, TEX10, TEX22, TFAP4, TGFBR1, THAP11, THAP2, THAP3, THAP4, THBS3, THOC7, TIAL1, TIAM1, TIMM50, TIMM9, TK2, TKT, TLCD3A, TLE3, TLE5, TLK1, TLK2, TLNRD1, TM2D3, TM9SF3, TMA16, TMED1, TMED2, TMEFF2, TMEM121B, TMEM131, TMEM151B, TMEM168, TMEM17, TMEM170B, TMEM184B, TMEM187, TMEM222, TMEM237, TMEM242, TMEM245, TMEM250, TMEM253, TMEM259, TMEM260, TMEM263, TMEM267, TMEM39B, TMEM50A, TMEM69, TMEM87A, TMEM94, TMEM9B, TMPO, TMTC4, TNKS, TNPO1, TNPO2, TNPO3, TNRC18, TNRC6A, TNRC6B, TOB1, TOB2, TOP2B, TOPORS, TOX, TP53, TP53BP2, TP53I11, TPBGL, TPM4, TRA2B, TRAM1, TRAPPC10, TRAPPC3, TRDMT1, TRERF1, TRIB1, TRIM13, TRIM2, TRIM33, TRIM8, TRIO, TRIP12, TRIP13, TRIR, TRMT13, TRMT2A, TRMT5, TRPC4AP, TRRAP, TRUB2, TSC1, TSC22D1, TSC22D2, TSEN54, TSFM, TSLIG1, TSLIG3B, TSN, TSPAN3, TSPAN4, TSPYL1, TTC3, TTC31, TTC32, TTC39C, TTC9, TTC9C, TTI1, TTLL12, TTLL4, TTYH3, TUBB2B, TUG1, TUT4, TXNDC15, TXNDC17, TXNL1, TYSND1, TYW5, U2AF1, U2SURP, UBALD2, UBAP2L, UBC, UBE2B, UBE2D2, UBE2D3, UBE2G1, UBE2I, UBE2J1, UBE2K, UBE2L3, UBE2M, UBE2N, UBE2Q1, UBE2Q2, UBE2R2, UBE2V1, UBE3A, UBE3C, UBFD1, UBN2, UBOX5, UBQLN1, UBQLN2, UBR4, UBTD2, UBTF, UBXN1, UBXN4, UBXN7, UCHL5, UCK2, UFL1, UIMC1, ULK2, UNC119B, UNC50, UNK, UQCRC2, UQCRH, URI1, USB1, USF1, USF2, USO1, USP1, USP10, USP12, USP13, USP14, USP15, USP22, USP24, USP25, USP3, USP30, USP34, USP36, USP46, USP47, USP48, USP49, USP6NL, USP7, USP8, USP9X, USPL1, UTP18, UTS2B, UVSSA, VAPA, VASH1, VCP, VDAC1, VDAC3, VEGFA, VEZF1, VEZT, VMA22, VPS16, VPS35, VPS37A, VPS37D, VPS4A, VPS54, VPS9D1, VTI1B, WAC, WASF1, WASL, WBP11, WBP4, WDFY3, WDR33, WDR36, WDR4, WDR43, WDR45B, WDR5, WDR82, WDTC1, WEE1, WIZ, WNK1, WRAP53, WRNIP1, WTAP, WTIP, XPO1, XPO4, XPO6, XPO7, XRRA1, XXYLT1, YARS1, YARS2, YBX1, YDJC, YME1L1, YPEL1, YPEL5, YRDC, YTHDC1, YTHDF2, YWHAE, YWHAG, YWHAH, YWHAQ, YWHAZ, YY1, ZBED3, ZBED5, ZBED6, ZBTB1, ZBTB11, ZBTB12, ZBTB14, ZBTB2, ZBTB20, ZBTB25, ZBTB4, ZBTB45, ZBTB7A, ZC3H11A, ZC3H12C, ZC3H15, ZC3H3, ZC3H4, ZC3H6, ZC3H7A, ZC3H7B, ZCCHC14, ZCCHC2, ZCCHC3, ZCWPW1, ZDHHC14, ZDHHC17, ZDHHC21, ZDHHC7, ZDHHC8, ZEB1, ZEB2, ZFAND5, ZFAT, ZFC3H1, ZFP14, ZFP36L1, ZFP64, ZFP91, ZFR, ZFTA, ZFX, ZFYVE9, ZGPAT, ZHX2, ZKSCAN2, ZMIZ1, ZMPSTE24, ZMYM2, ZMYM4, ZMYND11, ZMYND12, ZMYND8, ZNF143, ZNF146, ZNF180, ZNF219, ZNF22, ZNF24, ZNF276, ZNF282, ZNF319, ZNF32, ZNF335, ZNF341, ZNF362, ZNF384, ZNF398, ZNF428, ZNF462, ZNF48, ZNF507, ZNF512B, ZNF518A, ZNF518B, ZNF524, ZNF532, ZNF565, ZNF576, ZNF579, ZNF580, ZNF581, ZNF592, ZNF606, ZNF608, ZNF618, ZNF624, ZNF628, ZNF629, ZNF638, ZNF646, ZNF652, ZNF664, ZNF668, ZNF687, ZNF689, ZNF710, ZNF746, ZNF770, ZNF777, ZNF786, ZNF79, ZNF821, ZNF827, ZNFX1, ZNRD2, ZNRF1, ZRANB3, ZSWIM6, ZSWIM8, ZZEF1

Column: ncomms7404-s2.xlsx-hNSC_Chd8_enhancer-Gene
Genes (1294): AAAS, ABCC2, ABCE1, ABHD16B, ABHD17A, ABI3, ABRA, ABRAXAS2, ACAA2, ACADM, ACBD3, ACOT11, ACP6, ACSBG2, ACTB, ACTG1, ACTL8, ACTN1, ADA2, ADAMTS6, ADCK2, ADCY9, ADGRB1, ADGRB2, ADGRL1, ADGRL2, ADGRL3, ADO, ADORA3, AGAP1, AGR3, AGRN, AGTPBP1, AHR, AIDA, AIPL1, AJM1, AK4, AKAP6, AKAP8, AKAP8L, AKNA, AKT3, ALDH1A1, ALLC, AMER3, AMOTL1, AMZ2, ANGPT1, ANGPTL2, ANKRD13A, ANKRD17, ANKRD30BL, ANKRD31, ANKRD33, ANKRD9, ANXA1, ANXA2, AP1B1, AP1S3, AP2S1, AP3M2, AP5Z1, APBA2, APC2, APOBEC3H, APOL3, APOL5, ARAP3, ARF6, ARFGAP2, ARHGAP12, ARHGAP23, ARHGAP26, ARHGAP27, ARHGAP28, ARHGAP31, ARHGAP32, ARHGAP35, ARHGAP39, ARHGAP5, ARHGEF10L, ARHGEF12, ARHGEF19, ARHGEF4, ARID1A, ARID1B, ARL4A, ARMH1, ARVCF, ASMTL, ASPSCR1, ASXL1, ASXL3, ATF7IP, ATG10, ATG101, ATG7, ATP11A, ATP11B, ATP23, ATP5PD, ATP6V1F, AZIN1, B3GALT1, B4GALNT2, B4GALNT3, BACH2, BAG5, BAK1, BARX2, BATF3, BAZ2A, BCAN, BCL2L1, BCL2L14, BCL9, BCL9L, BCOR, BCORL1, BEND6, BEND7, BET1, BHLHA9, BICRA, BICRAL, BMI1, BMPR1A, BNC2, BNIP3L, BOLA3, BRD1, BRD4, BST2, BTBD16, C11orf58, C12orf76, C16orf78, C16orf95, C17orf58, C1QL4, C1QTNF6, C1orf162, C1orf216, C2CD4B, C2orf42, C5, C5orf47, C7orf33, C8B, C9orf50, CA10, CACNA1A, CACNG7, CACTIN, CADM3, CALM1, CALM2, CALML6, CAMTA1, CAND1, CAPG, CAPNS1, CARS1, CASP3, CBX4, CBX7, CBX8, CCDC200, CCDC30, CCDC42, CCDC91, CCDC9B, CCL22, CCL27, CCN6, CCNE1, CCNL1, CD180, CD200, CD207, CD34, CD7, CD82, CDC27, CDC42EP4, CDH4, CDK12, CDK14, CDK5R1, CDK5R2, CDK5RAP3, CDK6, CDKN1C, CDR2L, CDRT4, CECR2, CELSR1, CENPE, CEP135, CEP170B, CFAP126, CHAC1, CHCHD6, CHD4, CHD6, CHD7, CHD8, CHD9, CHFR, CHN1, CHRAC1, CHRM4, CHRNA1, CHRNE, CHST5, CHST6, CIC, CIMAP1D, CIPC, CIRBP, CIRSR, CKAP5, CKS2, CLDN12, CLDN23, CLEC3A, CLXN, CMTM6, CMTM7, CNIH3, CNOT10, CNOT4, CNPY1, CNTFR, CNTRL, COL1A2, COL6A3, COLEC11, COTL1, COX18, COX4I2, COX6A1, CPA2, CPA4, CPD, CPEB4, CPO, CPT1A, CRACD, CRADD, CRISPLD2, CRLF3, CRYAA, CSNK1D, CSNK1G3, CSNK2A3, CSTB, CSTPP1, CTDSP2, CTNNA1, CTNNA3, CTNNB1, CUBN, CUEDC1, CWC27, CXXC5, CXorf66, CYB5R2, CYP11A1, CYP26A1, CYP27C1, CYP46A1, DAB1, DAB2IP, DCTD, DDOST, DDRGK1, DDX18, DEGS2, DENND1A, DENND2A, DENND2B, DGUOK, DHX30, DHX37, DLC1, DLL4, DMRT1, DNAH2, DNAJA2, DNAJC12, DNAJC22, DNAJC5B, DPF1, DPP7, DTNBP1, DUOX1, DUSP10, DUSP6, DYNC1H1, DYNLRB2, DYNLT1, E2F2, E2F6, EBF1, EBLN1, EEF2K, EFNB1, EGFL7, EGLN3, EGR1, EIF2AK1, EIPR1, ELAVL2, ELF4, ELFN1, ELK3, ELOVL5, EML1, EMP1, EMP3, EN1, EN2, ENPP2, ENPP7, EP300, EPCAM, EPHA2, EPHB3, EPHB4, EPHX3, ERCC1, ERCC3, ERF, ERVV-1, ERVV-2, ESRRG, ETF1, ETS1, ETV1, ETV6, EVL, EXD3, EXOC7, FABP6, FAM107B, FAM110C, FAM131C, FAM156A, FAM156B, FAM161A, FAM174B, FAM193A, FAM20C, FAM222B, FAM229A, FAM234B, FAM47A, FANCL, FAT2, FAT3, FAXDC2, FBP2, FBRS, FBRSL1, FBXL12, FBXL14, FBXL4, FBXO11, FBXO16, FBXO3, FBXO31, FBXO45, FBXO46, FBXW5, FCGR2A, FES, FGF1, FGFBP3, FGFR3, FGFRL1, FGGY, FGL1, FHDC1, FHIP1A, FHOD3, FIGNL2, FILIP1L, FIZ1, FLNC, FLRT1, FLYWCH1, FLYWCH2, FMNL1, FNBP1, FNDC11, FOSB, FOXB1, FOXD4L4, FOXD4L5, FOXH1, FOXJ2, FOXK1, FOXK2, FOXL2, FOXN2, FRG2C, FRMD4A, FRMPD2, FSCN1, FUCA2, FURIN, FYN, FYRD1, FZD2, G6PC3, GALNT10, GALNT17, GAP43, GARIN4, GARNL3, GATAD2A, GATAD2B, GBX2, GCLC, GCNT4, GDF15, GDI2, GIGYF1, GJA10, GJB1, GJD3, GLDC, GLI2, GLI4, GLIS2, GLIS3, GLOD5, GNA13, GNAI2, GNB1, GNG8, GNPDA1, GOLGA6L7, GP1BA, GPATCH8, GPC3, GPC4, GPD2, GPHB5, GPKOW, GPR132, GPR146, GPR180, GPR20, GPR39, GPR45, GPR84, GRAMD2B, GRAMD4, GRB7, GREB1, GRHL2, GRIA2, GRIK4, GRIN1, GRIN2B, GRIP1, GSAP, GSC2, GSE1, GSG1, GSTT2B, GTF2H5, GTPBP6, GXYLT1, GYPA, GZF1, H2BC13, H2BC17, HAAO, HADHB, HDAC5, HDGF, HDHD5, HELZ2, HES1, HES7, HEXIM2, HHIP, HHIPL2, HID1, HIP1, HJV, HMG20A, HMGA2, HMGB1, HMGN2, HNRNPA3, HOOK2, HRK, HS3ST5, HS6ST1, HSD17B12, HSF5, HSPA9, HSPB1, HTR1D, HYDIN, ID2, ID3, ID4, IER2, IER5, IER5L, IFIT1B, IFIT3, IGDCC3, IGF2BP1, IGLL1, IKZF2, IKZF3, IKZF4, IL15, IL18BP, IMPA2, INHBC, INO80C, INSIG2, INSR, IPO7, IQCH, IQGAP3, IRF2, IRF2BP2, IRF2BPL, ISCA2, ISYNA1, ITPRIPL1, ITSN2, IYD, IZUMO3, JAG2, JARID2, JUNB, KALRN, KANK1, KAT6A, KAZALD1, KAZN, KCNF1, KCNH8, KCNJ12, KCNJ4, KCNMA1, KCNN2, KCTD15, KCTD7, KDELR3, KDM2B, KDM4B, KDM4C, KDM5C, KIAA0930, KIAA1328, KIAA1671, KIAA2013, KIF17, KIF1C, KIF2C, KIFC2, KIRREL1, KLF10, KLF16, KLF3, KLF6, KLF9, KMT5A, KPNA2, KRABD2, KRABD4, KRAS, KSR1, L3MBTL2, LARP1, LCMT1, LCN12, LDB3, LGALSL, LHFPL7, LIAT1, LINGO1, LIPG, LMCD1, LMNTD1, LMO2, LOC728743, LPA, LPAR5, LPIN3, LRCOL1, LRIG3, LRMDA, LRP3, LRRC37B, LRRC74A, LRRC75A, LSAMP, LSM10, LSM14A, LSM4, LTA4H, LTBP2, LTBP4, LTN1, LUZP1, LY6K, LZTS2, LZTS3, MAB21L1, MACF1, MADCAM1, MAF, MAGED4, MAGEF1, MAGIX, MAML3, MAP10, MAP1LC3B, MAP2K3, MAP3K12, MAP3K14, MAP3K2, MAP3K9, MAP6, MAP7D1, MAPK1, MAPK8, MARCKSL1, MAST4, MBD3L1, MDFI, MDM4, MEAK7, MEDAG, MEF2D, MEIS1, MEIS2, MELK, METTL16, METTL17, METTL2B, MFF, MGA, MGST2, MIA3, MICAL3, MIDN, MISO1, MISP, MKNK2, MLLT1, MLPH, MMEL1, MMP23B, MN1, MOB3A, MPHOSPH9, MPZL1, MRPL24, MRPL37, MRPL48, MRPL58, MRPS23, MRPS9, MSANTD1, MSANTD2, MSI1, MSRA, MSRB3, MTCL1, MTHFD1L, MTMR2, MTMR4, MXRA7, MYCBP2, MYH10, MYO18A, MYO1D, MYO9B, MYOF, MYOZ1, MYT1L, NAALADL2, NALF1, NARF, NAV1, NBEA, NBPF1, NBPF10, NCALD, NCKAP5, NCOA1, NCOR2, NDFIP1, NDRG3, NDST1, NEMF, NES, NETO2, NEUROD2, NFAM1, NFIB, NFIC, NINJ2, NKAIN1, NLGN3, NLGN4X, NNMT, NOAZFP, NOL4, NOL4L, NOTCH3, NOTUM, NPAS3, NPPB, NPTX1, NR2F2, NR4A1, NR4A2, NRARP, NRDE2, NRG2, NRROS, NRXN2, NSF, NTN1, NTRK2, NUCB2, NUFIP1, NUMBL, NXT1, NYAP2, OCSTAMP, ODAD1, OLFM2, OR13H1, OR1D5, OR1F1, OR2B2, OR2V2, OR4D9, OR4F3, OR6S1, ORAI1, OSBPL5, OTUB1, OVOL1, PAIP2B, PALM, PAM, PAQR7, PARP16, PCBP1, PCBP2, PCDH1, PCDHAC2, PCDHB1, PCNX1, PDE4B, PDE4DIP, PDIA4, PDIA6, PDRG1, PDXK, PDZD7, PDZRN4, PER1, PGBD2, PGPEP1, PGPEP1L, PHC2, PHF3, PHLPP2, PHYH, PIAS1, PICK1, PIK3C2A, PIK3C2B, PIK3CB, PIN1, PINX1, PIP5K1C, PISD, PITPNM2, PIWIL4, PJA1, PLA2G1B, PLBD1, PLCB2, PLCH1, PLEKHA2, PLEKHA6, PLEKHG1, PLLP, PLPP3, PLPP7, PLPPR4, PLPPR5, PLVAP, PLXDC1, PLXNA1, PLXNC1, PLXND1, PMS2, PNMA2, POLR2I, POM121, POP7, POU3F2, POU3F3, PPCS, PPFIBP2, PPIF, PPM1F, PPP1R21, PPP2R5C, PRAG1, PRKD3, PRKN, PRKRA, PRM1, PROC, PROM2, PRP4K, PRPF18, PRR14, PRR14L, PRRC2B, PRSS16, PRSS22, PRSS48, PRSS55, PRX, PSD2, PSMB2, PSMD7, PSMG4, PTDSS2, PTHLH, PTMA, PTP4A1, PTP4A3, PTPA, PTPDC1, PTPN12, PTPN21, PTPRS, PTTG2, PTX3, PUM1, PUM2, PURA, PWWP2A, PXN, QKI, QPCT, QPCTL, QTMAN, RAB12, RAB2A, RAB2B, RAB6A, RAB7A, RABGAP1L, RABGEF1, RAD54L2, RAI1, RALBP1, RAP1GAP2, RAPGEF1, RARA, RASA2, RBFOX2, RBMS2, RBX1, RC3H1, RCN2, RCSD1, REEP3, RELA, RERE, RFLNA, RGMA, RGS12, RGS3, RGS9, RHEBL1, RHOB, RHOJ, RIN2, RIPK1, RIPOR2, RMI2, RNASE12, RNASE2, RNF112, RNF212, RNF223, RNF34, RNF38, RNF4, RNFT2, ROBO3, ROPN1, RPE, RPH3AL, RPL26, RPN1, RPRML, RPS14, RPS15, RPS6KA1, RSU1, RTN2, RTN4RL2, RWDD2B, S1PR3, SALL1, SAMD1, SAMD4A, SAMD9, SASH1, SATB1, SBNO1, SC5D, SCAF8, SCAND3, SCAPER, SCEL, SCG2, SCOC, SDK2, SECISBP2L, SEL1L, SELENOI, SEMA3B, SEMA3D, SEMA6B, SEMA7A, SEPTIN4, SERPINH1, SERTAD1, SERTAD2, SERTAD3, SFXN3, SGIP1, SH2D4B, SH2D6, SH3PXD2A, SHC3, SHC4, SHF, SIGLEC14, SIK1, SIPA1L2, SIPA1L3, SIRPG, SIRT1, SIRT4, SKI, SKIDA1, SKOR1, SLA2, SLC12A9, SLC13A3, SLC17A7, SLC19A1, SLC22A11, SLC22A12, SLC22A23, SLC25A1, SLC25A33, SLC27A3, SLC2A3, SLC35E2B, SLC38A2, SLC38A3, SLC38A4, SLC43A1, SLC44A5, SLC45A1, SLC47A1, SLC52A1, SLC67A1, SLC71A2, SLC9C1, SLCO6A1, SLFN14, SLURP1, SMAD3, SMAD7, SMARCA2, SMARCD3, SMIM24, SNAP23, SNU13, SNX32, SOCS3, SORL1, SOS1, SOWAHB, SOX1, SOX12, SOX2, SOX21, SOX4, SOX6, SP9, SPA17, SPACA5B, SPACA6, SPACA7, SPAG6, SPARC, SPATA31A7, SPATA7, SPMIP2, SPOCD1, SPRED1, SPRED2, SPRY4, SPSB1, SPTBN2, SRCIN1, SREBF1, SRL, SSBP2, SSBP3, SSBP4, SSTR3, ST6GALNAC1, ST7L, STARD13, STN1, STON2, STRA8, STX11, STX8, SUOX, SUV39H1, SUZ12, SWAP70, SYNGAP1, SYNM, TACC1, TACC2, TACC3, TACR3, TAF2, TANC2, TASOR2, TBC1D16, TBCC, TBL1XR1, TCIM, TEAD1, TEF, TEKT3, TENM2, TENM3, TESMIN, TET3, TEX14, TEX44, TFAP4, TFCP2L1, THAP12, THBS2, THEM6, THRAP3, TIAM2, TIPE1, TLE6, TMC2, TMCC1, TMCO5A, TMEM181, TMEM200C, TMEM235, TMEM242, TMEM38B, TMEM39A, TMEM41B, TMEM47, TMIGD1, TNFRSF25, TNKS2, TNRC6C, TNS3, TOB2, TOM1L2, TONSL, TOP6BL, TOR4A, TPM1, TPST2, TRAF4, TRAK1, TRAPPC3, TRAPPC9, TRERF1, TRIB2, TRIM2, TRIM27, TRIM36, TRIM52, TRIM55, TRIM62, TRIM7, TRIM71, TRIP4, TRMT61A, TRMT9B, TSNARE1, TSPAN14, TSPAN18, TSPYL2, TSSK6, TTC28, TTC34, TTI1, TTLL11, TTLL9, TUBA1A, TUBA1C, TUBB2A, TULP4, TWSG1, TYRO3, UBASH3B, UBE2D2, UBE2V2, UBR2, ULK4, UNC80, UPK2, UPK3A, URI1, USE1, USH2A, USP14, USP20, USP36, USP42, USP54, USP9X, UST, UTP14A, UTP18, UTRN, UVRAG, VAC14, VAMP2, VAMP3, VAMP7, VAT1L, VAX2, VCL, VGLL4, VLDLR, VN1R5, VPS26C, VSTM2L, VWA3A, WDR26, WDR27, WDR88, WEE1, WNT10A, WNT11, WNT2B, WNT3, WSB1, WSCD1, XAGE1A, XIRP2, XPO1, XRCC6, XXYLT1, YTHDF3, YWHAG, YY1, ZBTB16, ZBTB32, ZBTB38, ZBTB42, ZBTB46, ZBTB8A, ZBTB8B, ZBTB9, ZCCHC3, ZDHHC7, ZEB1, ZEB2, ZFHX3, ZFP36, ZFP36L1, ZFP36L2, ZFTRAF1, ZHX3, ZIC5, ZKSCAN7, ZKSCAN8, ZMAT4, ZMIZ1, ZNF12, ZNF184, ZNF2, ZNF205, ZNF213, ZNF217, ZNF226, ZNF227, ZNF251, ZNF254, ZNF287, ZNF311, ZNF329, ZNF34, ZNF343, ZNF365, ZNF383, ZNF395, ZNF423, ZNF430, ZNF433, ZNF438, ZNF445, ZNF462, ZNF486, ZNF516, ZNF518A, ZNF521, ZNF524, ZNF536, ZNF541, ZNF550, ZNF557, ZNF558, ZNF567, ZNF579, ZNF580, ZNF585B, ZNF605, ZNF608, ZNF609, ZNF618, ZNF621, ZNF626, ZNF627, ZNF629, ZNF630, ZNF638, ZNF675, ZNF689, ZNF692, ZNF696, ZNF706, ZNF713, ZNF718, ZNF724, ZNF726, ZNF728, ZNF763, ZNF77, ZNF778, ZNF784, ZNF786, ZNF8, ZNF846, ZNF85, ZNF853, ZNF865, ZNF875, ZNF91, ZNF92, ZRANB1, ZSCAN10, ZSCAN16, ZSCAN20, ZSCAN22, ZSCAN5A
